Paper: PMC7767837
Source: Rummagene, which extracts columns of genes from supplementary tables. Genes are given as human symbols even where the study used another organism, and not in the table's order.

Column: fvets-07-597832.nxml--Unnamed_0
Caption: As shown in **Table 3**  Effect of dietary probiotics or synbiotics supplementation during gestation, lactation, and nursery periods on the mRNA expression of short-chain fatty acid (SCFA) transporters and receptors in the colonic mucosa of weaned pigletsFFAR2SLC5A8SLC16A1SLC27A4GPR109A
Genes (5): FFAR2, HCAR2, SLC16A1, SLC27A4, SLC5A8
